Paper: PMC11011573
Gene lists read by software from the paper's tables and supplementary files (Rummagene). Names were converted to human gene symbols, whatever the organism studied; row order is not kept.

Column: cells-13-00629.nxml-Table_2-Target
Genes (5): LPAR2, LPAR3, LPAR5, LPAR6, LPAR1
